Gene lists read by software from the paper's tables and supplementary files (Rummagene). Names were converted to human gene symbols, whatever the organism studied; row order is not kept.

Genes (24): CX3CR1 HBA2 CXCL2 AVPI1 EGR2 TENT5C SIK1 ADM SOCS3 HBEGF EREG CAVIN2 CD3E PPBP PFKFB3 SGK1 RGS18 SERTAD1 CXCL8 TIPARP DUSP2 THBD RASGEF1B GIMAP8
Column: ijms-25-09523.nxml-Table_3-Gene_Name

Paper: PMC11394909
